Paper: PMC6624261
Source: Rummagene, which extracts columns of genes from supplementary tables. Genes are given as human symbols even where the study used another organism, and not in the table's order.

Column: 41419_2019_Article_1758.nxml--Gene
Genes (10): HSD3B1, SPTSSB, ACOT2, GAPDH, SCD, CASP2, FASN, FGF21, HMGCS1, CD36
